Source: Rummagene, which extracts columns of genes from supplementary tables. Genes are given as human symbols even where the study used another organism, and not in the table's order.

Genes (5): CD38 CD4 CD69 CD80 LAMP1
Column: ct9-10-e00061-s001.docx-1-Gene
Caption: SUPPLEMENTARY MATERIAL

Paper: PMC6708661
